Paper: PMC12023538 (part 2 of 3)
Gene lists read by software from the paper's tables and supplementary files (Rummagene). Names were converted to human gene symbols, whatever the organism studied; row order is not kept.

Column: 12974_2025_3433_MOESM13_ESM.xlsx-S18-Unnamed_1
Genes (981): PRNP, GPCPD1, LMNA, GPT2, SLC16A9, PCNP, LY75, FNTB, PTPN21, ZNF713, CCSER1, CA11, SEZ6, MAN1C1, NAIP, TRIP11, NPIPB11, TBL1X, METTL21A, PRSS51, PMEPA1, UNCX, PSAT1, EID2, AK6, STAT3, SPP1, ACAD11, PLPP1, STMN4, IFITM3, ARMH4, RPGR, YJU2, GRK7, TEX48, FASTKD2, ZFP37, CCDC66, KLHL22, BEAN1, HSPA9, TOGARAM1, PLAC1, KLHL27, CCDC144A, ERBB4, PIWIL2, CLEC5A, ADAMTSL1, ZNF586, MEIS2, CLEC4A, DRAXIN, EXOC1, ICE2, POTEI, BTBD6, TIMM23, YIPF3, TRAPPC2, SMN1, CCL2, SERPINE3, SLIT2, PPFIA1, A2ML1, NPIPB4, SQSTM1, ZER1, GAD2, RUNX1T1, MFSD6, FBN2, APPBP2, PDPR, CDKN1B, ZNF540, CREB5, EGR4, RBIS, PARP16, CHAMP1, FBXL20, CABLES1, PCGF6, TBC1D8, GTF3C2, KLHL29, S100A10, NEMF, CHST12, RIMKLB, HDGFL3, METTL22, FAM53C, ERV3-1, KIF5C, WAC, G0S2, SMIM14, SFMBT1, ZC3H18, TPO, PARP11, ASIP, TBX1, TSNARE1, SP3, S100A4, TSLIG3C, ARHGAP32, C1D, TAC1, C19orf18, CCDC174, RDH14, MCM7, SEC63, MPPED2, SPDYE2, ZNF711, ZZEF1, DPYSL2, ZNF418, YARS1, TMEM179, DNAJC16, CLVS1, PGGT1B, POLR2D, KMT2B, CTDSPL2, HERPUD1, IGF1R, SNTG1, GADD45A, PPCS, ZKSCAN1, MBD5, TMSB4X, ZNF429, ENOSF1, PIAS2, PDCD6, TSPYL4, CHGB, MTHFD2, CRBN, ZNF671, TOPORS, ATOSA, ZNF396, SRR, SCD, ZCCHC3, UNC80, SLC1A2, ELK3, HAX1, ARL17B, LGI3, KRABD2, FBXO4, MT-CO3, ZNF625, CD200, ZBTB35, TUBB, SRFBP1, RASA4, DCUN1D1, MSH2, FOXJ2, CPT1A, GPR137C, SAMD8, NFE2L2, C10orf88, PCM1, INSR, CIT, MGAM2, PRDM15, DBT, SLC7A11, BEND6, ODC1, ZBTB44, KIAA1958, INPP4B, ERICH2, CFAP210, PIN4, GOT1, TUBA1A, ZNF274, RNASEH1, MSRA, AKAP12, MXD4, ZNF428, TBC1D15, CTPS2, BRAF, ATCAY, BICD1, LY6G5B, YME1L1, GULP1, KLC4, INPP5B, C1orf52, SLC31A1, ACTB, LGALS3, TFDP2, CD302, AGAP9, SCGN, ATN1, TSHB, PBX3, ANKHD1, PHGDH, CDKL1, ZNF20, PLAC8L1, NIM1K, ARRDC3, NALF1, DHRSX, VCPKMT, DTNA, HAUS1, FAM120B, TPD52L2, FABP5, ARX, ZNF649, SOCS3, AHRR, SCP2, ZNF587B, SETD7, GPHN, TRIB3, UBAP1L, KRABD4, ZNF674, ELAPOR1, ACOT2, NCKAP5, SLC38A1, PEG10, POTEF, KDM2B, COX7B, CSNK1A1, ZBTB8A, ABCA10, MCPH1, ABI3BP, ARMCX4, ZNF461, GALNT14, DDX19A, DDX5, CC2D2A, ERCC6, ME2, RALYL, CUL3, USP37, HK2, PER2, TBCEL, TBC1D17, LENG8, VGF, EIF2S2, CHUK, CNTNAP3B, SMOC1, OGT, S100A11, GRIK3, SNTG2, ATP6V1D, ANAPC16, GALNT10, ZNF641, MORC4, CPQ, LGALS1, ZNF609, TIPARP, RING1, PRKCB, CD47, CHAC1, ZSWIM5, PSMD12, TMEM132B, MAP4K2, BBIP1, GSPT2, ZNF780B, CDCA7L, NAT16, ZNF248, MGST1, PLCB1, DIDO1, ZNF667, NBR1, MATN2, THSD7B, GABBR2, UBE3A, ZBTB21, TTYH1, CCDC59, CDKL3, IGF2BP3, MKRN3, ZNF10, TK2, CLASP2, SLC27A6, SLC30A9, DR1, KCNMB4, DDIT3, FTL, GVQW3, RBSN, NHLRC2, ADNP2, ACSL3, RNF10, PCDHGA10, ERC1, ZNF142, CACNA1E, SRSF6, RERE, ZNF709, ATP6V1G2, DIO3, HLTF, MTERF1, RAB3GAP1, CPLX2, METAP1D, PHLPP1, PLA2G4C, MIA2, COQ8A, STKLD1, ARAP3, KMT5B, FSIP2, RASA1, TRMT10C, ZNF155, MED13, RAD51D, DDIT4, TIMM50, SENP5, DCLK1, KCTD1, USP47, RSRC2, ITGB8, TRIM66, ACTG1, SPECC1L, GPI, WTAP, ANK3, SMAD4, PROS1, VPS35L, PRH1, ZNF544, EMSY, CIITA, PDS5A, SMC3, ATF6, SCD5, ELP4, GSE1, RPRD1B, DTNB, BCAS4, PRKAA1, BICRAL, HDAC1, ZDHHC13, STAG1, ZIC1, FNIP1, IWS1, ZNF785, TMSB10, ZNF483, AGAP3, TTC3, DDX52, RET, NEDD4, SMARCA4, GGA2, PTCH1, MRPL39, SULF2, FRMPD4, SNX25, TRAPPC5, CHD5, POM121C, SMAP2, RGS20, FKBP8, GCNT2, NBPF1, MIA3, ANKRD39, VBP1, SCN9A, BRCA1, EIF4EBP2, LETM2, NAP1L3, GPR173, MAML2, EIF2AK1, PER3, HYPK, TRIM13, ZBED8L, PPP1R14C, GTF2IRD2, TSPYL1, TUG1, E4F1, HECA, CRIPT, SPMIP6, SRRT, IDH3B, RPL11, EGR1, PIGU, RANBP17, CSMD2, RBP1, ARPC2, ZNF141, WDR26, ZEB2, ZC3H12C, INO80D, ADGRL2, PEX6, EAPP, PDZK1, QKI, MDGA2, OGA, TPTE2, METTL16, H2AC6, NPIPB13, SYT1, NISCH, GSTO1, BIN3, PCDH9, GPR176, ARHGAP23, SNCAIP, RANBP2, PGS1, INTS11, DSCAML1, CERT1, IL1RAPL1, HMGN2, CDK4, ATF1, DUSP1, LRRD1, GUCA1B, GCC2, C1QTNF7, BTG1, NR2C1, LENG9, PNN, UPP2, KLF12, CCDC85C, ARID4B, MTRFR, METTL2B, SLC7A1, WARS1, SMG6, UPF3B, PLEKHM3, APIP, BLTP3A, ZNF675, USP49, ZNF283, XPO7, TFAM, GEMIN2, PDE9A, NSD1, PPP2R2B, CNNM2, NEXMIF, PLPP5, BHMT2, VAV2, DENND2A, ZNF704, MYT1L, DGKE, USPL1, AASDHPPT, MLH1, CSNK2A1, TMEFF1, TRIM27, TSPYL5, PTGR3, PPP6R3, PIGL, SYNJ2BP, ZNF740, TRAK1, PPIG, OLA1, PAN3, ZNF282, SYP, UBA3, FUBP1, CDK11B, METRN, RRM1, TRIM44, TMEM14B, VPS39, IQUB, NEK5, RXFP1, POLR2C, XPO1, KIF7, GLRA3, CEBPB, VGLL4, NCAM2, IL6ST, DCAF13, MRPS10, DCTN5, AHI1, GOLT1B, TRMT9B, WDR70, NAV2, TMEM240, PANK4, RBMX, BRSK1, ZNF286A, IFT57, CBFB, REXO4, ZNF608, MRPS16, B4GALNT3, LONRF3, CEP57, OSBPL6, RAD54L, CHM, ZNF717, PI4K2A, PDHX, SLC3A2, EIF4ENIF1, FAN1, B2M, MT-ND3, SOS2, PRKCE, MTMR2, OCIAD1, BRWD1, HEATR4, MACROD2, GPR137B, FBXO11, SMYD3, TAF6L, NPIPB2, TENT2, ALG14, SST, FAM133B, ST6GALNAC2, CLEC2L, SURF6, ZNF844, GDAP1, SNX1, GRIPAP1, CCDC38, ZNF66, CBLL1, STAR, SELENOH, THUMPD1, LURAP1L, MFAP3, LHFPL4, PTPRE, MIDEAS, LRP1B, H1-10, DBI, ALOX5AP, CNDP1, ITGA2B, H2BC15, CIRSR, H6PD, IARS1, ZNF638, NR2C2, TUBB2B, CABP1, NETO2, NUMA1, MARF1, ANKRD11, SLC49A4, PSMA3, SNAP25, KLHL24, ASAP1, SAMD14, MRPS30, PTOV1, LONRF2, FBP2, ACVR2B, SYCE2, MAVS, EPM2AIP1, CUL5, LONP2, STEAP2, SUPT6H, AIMP2, PPP1R15B, TINCR, GALNT8, DDX55, YY1AP1, IER2, PXYLP1, THRB, GFAP, CDK5RAP1, NNAT, COX10, MAL2, SNRNP200, UNC79, NECAP1, PGBD5, ACAT2, BBC3, TP53, NOMO1, ZNF521, SMARCAD1, MKRN2, PILRA, TRIM3, FYN, IGFBP2, EIF3M, ZNF24, HECW1, POLR2F, PDCD4, APOE, DIRAS3, RBM26, HDAC8, XPOT, SPDYE2B, CLIP3, RUNDC3B, TSPAN5, ALK, PURG, NHSL1, AGAP4, FAM184B, DMGDH, CACNB2, CCNG2, AP1G2, NUP54, NFIB, UBE3C, CHRNE, ZNF251, KLC1, CWC25, KCNH8, MAML1, GGCX, ENSA, CBX6, RPL7L1, HECTD1, ITIH2, RAB3IP, PDZRN3, ZCCHC8, TVP23C, DCP1A, ZNF596, ARID1B, CACNG2, PHKA1, GOSR2, TENM1, GRIA1, PAIP2, CARS1, PPP1R2, ZNF706, EIF5, NSMCE1, TMEM196, NCLN, CNOT4, DARS2, RBM41, CCT7, FAM120C, KLHDC2, MSH6, DNAJB14, DNAH17, ALKBH1, FABP7, ACTR3B, VHL, KAT6B, ATF6B, KLHL23, CNOT2, TPP2, TPCN2, PIBF1, FAM20A, EVA1C, MSMO1, SFXN4, TIAM2, KCNB1, TSPYL2, CCDC88A, CD9, BCAS2, ZYG11B, ZNF493, CFI, NIPAL1, H3-3B, XRN1, TCF4, NBPF11, MXD1, CRYL1, GINM1, STMN1, ING4, ANTXR1, ADGRL1, ATXN7L3B, RPS6KA2, ZXDC, KATNAL2, ZHX2, MAN1A1, ACSF3, ST8SIA5, JUNB, TUB, TMX2, BBS1, TNRC18, CNKSR2, NAA38, TSEN15, SLC25A27, BLOC1S2, TET3, FRMPD1, KAT7, SPIN2B, JMJD1C, NDUFAF5, PPM1E, ZFAND3, FBXO6, PLGLB2, PRTFDC1, FGFR1, TUBB3, SHARPIN, SYCP2L, CRCP, NPIPA1, PLEKHM2, CMYA5, ANAPC1, PUM2, DPF3, C5orf24, KCND2, EEA1, TTC9C, PPFIA3, HMGCS1, IQCB1, VPS45, YTHDC2, ADO, OXNAD1, ZFP14, CENPO, SEPTIN2, ZNF626, ANKRD16, PCSK7, UTP23, VIM, LRRC4B, MCU, NUP58, BCAN, NR1D1, METAP2, MIF, JUN, LSG1, FCHSD2, GPR19, ECHDC1, SH2D3C, ZNF507, SPPL2B, LEMD1, HBS1L, DNAJC18, B9D1, ZNF195, FAF2, LDLRAD4, NXPH1, IQSEC3, ETV1, ASH1L, MBTD1, DET1, NLRC4, MUC4, LCLAT1, MRS2, XRCC6, STXBP5L, ZBED3, YPEL4, MGAM, LRRC26, LRRC37A2, COLQ, THAP12, MSI2, TXNIP, OSBP2, MNT, ZNF398, STMN2, RABEP1, ABCB7, KCNQ5, CREBRF, POLR2J3, UBA2, TTI2, COPG2, ZNF721, KDM3B, RPAP3, KHDC4, ARHGEF4, VAMP2, AMMECR1, KAT6A, ITGA1, SLC4A7, KSR1, CCZ1, UBE2Q2, PHYKPL, DNAH11, BAZ1B, ZNF345, RYR2, HNRNPA0, SLC43A2, C1QC, MACROH2A2, ACACA, NR1D2, H2BC5, DNAAF9, LSM12, FEM1A, ZBTB10, MPHOSPH8, XBP1, CLSTN1, ZNF331, WDR6, FGF1, CCNH, CNIH3, WSB1, UBXN2A, SOX4, ZNF548, CD99, LSM14A, CECR2, EP400, ADGRL3, SERPINA3, SESN2, DAB1, ATXN7L1, IRAK1BP1, GATAD2A, ZNF516, NDUFAF6, C2orf68, CAMK1D, TEX53, N4BP2, MEIS3, LRRC47, SDK2, MAP2K1

Column: 12974_2025_3433_MOESM13_ESM.xlsx-S19-Supplementary_Table_19_hiMG_DEG_clusters
Genes (329): LRMDA, USP4, ZNF804A, GOLGA4, GAB2, SPG21, COL24A1, ABI1, VPS13B, ZFYVE16, AFF1, MKLN1, DTNB, SH3PXD2B, GPCPD1, GSAP, PDGFC, KIF13B, CLEC5A, SNX24, SLC22A15, DOCK5, NEURL1, KANSL1L, SLC36A1, NSMCE2, MAML2, MANBA, EXOC4, CHSY3, TRPS1, SHTN1, STARD13, TEC, CHD2, ANKRD17, SLC7A8, GBE1, PIK3CB, IQGAP2, ACSL1, ZC3H12C, TXK, SLC11A1, NCKAP5, MERTK, CLMN, CSF3R, AAK1, TPRG1, PLXDC2, FGD6, TMEM51, ADAM17, SYK, CCDC91, TBC1D5, GPR137B, ACOT11, ZNF438, LYPLAL1, FNIP1, SLC8A1, RBM47, EPB41L2, ARMH3, DENND4C, RBMS1, SULT1C2, AGPAT4, HIVEP1, DMXL1, UBE2E2, ANKH, NR3C1, DAB2, PLCB1, DNAAF9, CYP27A1, ERN1, MTSS1, ATG7, PTPRC, SMURF2, DOCK10, PPP3CB, SDCCAG8, SPATS2, ATXN7L1, QTMAN, STX8, ELL2, NCF4, MDFIC, ZSWIM6, SLC35D4, VMP1, PAG1, RNF13, FLVCR2, CEP170, CYSTM1, PDS5A, ACYP2, SH3PXD2A, SEMA3A, DAPK1, MDM2, IFNAR2, CABLES1, TLR2, LPP, KYNU, HNMT, RB1, FMN1, PAPSS2, SPIRE1, PPARGC1B, ARMCX4, EEPD1, MRC1, TANC2, RENBP, ME1, ALOX5, ZYG11B, ARHGAP26, C1QTNF7, CLEC12A, ECHDC2, IGF2BP2, SRGAP2, DYSF, ZFAND3, CD44, SLC49A4, CBLB, ESR1, CXCL1, PICALM, SLC2A9, FER, DISC1, CDK6, PTPN12, ARL15, DPYD, ABCA1, DHRSX, FRMD4B, TRPC4AP, MYO5A, CCDC200, DAB1, C9orf72, VPS8, PLEKHA2, MYO1E, JARID2, ARHGAP6, CELF1, SLCO2B1, ITSN1, ABR, LAMA2, RNF111, CD86, DYNLT5, MCTP1, NCK1, BACH1, VSIG4, MGAM, CUX1, AKAP10, TMCC1, ATXN1, STAG1, IGF2BP1, SH3RF3, ZEB2, HERC4, SLC9A9, UTRN, CYFIP1, CDK13, SGK3, KCNK13, CPM, TTC7B, GRB2, TNIK, EPS15, SYTL3, RASGRP3, PAQR3, CPVL, FRMD4A, FOXO3, KCNMA1, MYO9B, TENT2, DOCK7, ENO4, CDCP1, NLN, KLHL5, CD36, SPRED1, SSH2, TTC28, SCARB2, N4BP2L2, CLN8, SAT1, CD163, ENOSF1, SLA, PDCD6IP, TNS3, DENND2B, TRPM7, CLIP4, NF1, WDFY3, TGFBR2, SNX29, MAML3, INPP4B, ITGA9, GAS7, MBD5, ST18, NSMAF, RSRC1, DIAPH2, AKAP6, PPARG, GPRIN3, CPNE8, TMEM117, ETV6, ATP6V0D2, DMXL2, ATP8A1, SLC38A6, FKBP15, FMNL2, SPIN1, EPB41L3, ST6GAL1, QKI, PCCA, SBF2, SMYD3, LDLRAD3, SAMD4A, CERT1, FHIT, ICA1, SIRPB2, RIN2, IMMP2L, RABGEF1, LYN, CPQ, WDPCP, ARSB, TSPAN15, ANGPT2, MYO1F, FGGY, SASH1, COL23A1, GPD2, SYNE1, MAGED1, RDX, EMC10, FAM20A, PAPSS1, SLC30A4, SSH1, FERMT1, VAV3, FCHO2, MSR1, MITF, CARMIL1, MAPK13, NPL, NT5C2, SLC11A2, ZBTB7C, AP2A2, MAN1A1, TULP4, COLEC12, TRIO, ANK2, PIAS1, FNDC3B, TCF12, DRAM1, LHFPL2, ASAP1, ASPH, GLCCI1, NRP1, EVI5, SHOC1, BMP2K, DTNA, ANKUB1, OSBPL1A, MOSPD2, CPEB4, STXBP5, ZNF124, SH3BP2, ARID5B, PLD1, DGKH, PDE4B, KIF13A, MBD4, NUAK1, RBPJ

Column: 12974_2025_3433_MOESM13_ESM.xlsx-S19-Unnamed_8
Genes (345): MT-CO3, TIMP3, RPL35A, RPS2, DBI, ITM2B, PRDX1, LAMTOR2, SELENOW, MT-CO1, IER5L, HLA-DRA, C1QBP, RPS28, RPS29, ATP6V1G1, ACTB, APOC1, HMGB1, CD52, RPL15, RSL24D1, NDUFB7, RPL4, RPL30, FMN2, GAPDH, RPL13A, TOMM7, BCAP31, RPL29, GRN, TMEM256, HLA-A, GLIS3, COX7C, HIGD2A, TUBA1A, LSAMP, RABAC1, TMSB4X, MIF, PRELID1, RPL19, RPL26L1, UBC, LAPTM5, RPS13, COX6A1, TUBB3, SPP1, RPS16, PPIA, HES1, PSAP, TMEM14C, RPL22, MYL12A, MT-ND5, ACTG1, RNASEK, ADGRL3, SRSF9, HSPE1, RPS24, ATMIN, RPS17, HMGB3, CD59, RPL36, DCTPP1, ATP6V0C, DDT, RPL26, OST4, TMSB10, VIM, CIAO2B, TYROBP, S100A11, CSTB, BAG1, RPL34, HSPB1, RPL27, SET, RPS20, PFN1, DCLK1, RPL8, CD63, WWTR1, CALM1, NDUFB11, RBM8A, RACK1, DPYSL5, MMP16, RPS14, FLNA, RPS23, H3-3A, RPL24, HSP90AA1, RPSA, RPS9, ATP5MK, MT-CO2, LAPTM4A, RPL35, ATP5F1D, TRIM2, NDUFA3, JTB, ATP5MG, CDH2, DYNLL1, MYL6, CHI3L1, CALM2, MT-ND4L, ITGB2, RPL10A, ISG15, NDUFA1, RPL18, HLA-B, BST2, NME2, APOE, ATP6AP2, KRTCAP2, COX5B, MRPL51, KDELR1, TPT1, HSP90AB1, ATP5PF, LPL, CANX, MYL12B, S100B, ATP5F1E, EIF3K, UQCR11, CCL22, RPL23, UQCR10, SOX5, LYZ, PHPT1, PTN, COX6C, ETFB, BTF3, EFNA5, PPIB, IL1RN, NDUFB2, EEF2, SH3BGRL3, YWHAE, RPS3, RPS8, SMIM26, GPX4, RPL32, ATP6V1F, MT-ND6, RPL6, RPL41, RPLP2, ATP5MJ, PARD3, C1QB, S100A4, MRFAP1, CLIC1, C14orf119, RPL27A, EEF1A1, SORBS1, COX7B, COXFA4, MAP1B, GSTP1, RPS15, RAC1, SUMO2, RPL5, RPS5, FTL, GNAS, ZNF706, NDUFS5, NDUFA13, MT-ND1, PPP1R14B, POLR2I, ATP5F1B, CYBA, RPL10, EYA4, RPL23A, FABP5, FAT3, SSR4, NENF, HSPA8, RPL7, SLC25A5, FIS1, RPS15A, SLC25A6, GM2A, ZNF521, NACA, EEF1G, CFL1, NME1, SCN1A, BBLN, RPS26, CUTA, RPL37A, IFI6, RPS4X, ALOX5AP, MDH2, MT-ND2, RPL12, UBA52, CHCHD10, S100A6, LGALS1, CD81, CALR, ATP6V0B, POLR2J, HLA-C, TXN, NCKAP1, MT-CYB, ATP5MC3, RPL38, PHYHIPL, PSMA7, NPC2, SRP14, EIF1, NAXE, RPL14, TLN1, RPS12, B2M, TMEM258, CST3, SNRPD2, RPL37, RPL3, FOXG1, ST13, RPL9, C1QC, RPL11, NOP10, UQCRB, H3-3B, PKNOX2, TXNDC17, NOS1AP, RPS3A, RPS19, COMMD6, CTSD, TUBB, RPS7, RPL7A, EEF1B2, RPL13, MT-ND3, TMA7, LDHB, RPL18A, LMAN2, RPLP0, TREM2, MAP2, NKAIN3, CD68, CHCHD2, PTMS, HSPA5, PRDX5, RPS27A, RPS6, TMED9, NDUFB10, RPS11, PEA15, PTMA, BRI3, NDUFB1, ATP5MC1, FXYD5, RPS25, GABARAP, RPL28, YBX1, OAZ1, RPS18, TIMP1, EEF1D, ATP6AP1, RALYL, ERP29, FBXL7, RPL39, RPL36AL, COX8A, RPLP1, NDUFAB1, RPL36A, CD9, NPM1, COX4I1, IFI30, STOML2, RPS21, RPL17, COX6B1, TXN2, MT-ATP6, LAMTOR1, PSMB8, FTH1, CALM3, NLGN1, FAU, RPS27, SERF2, TMBIM6, RPL21, COX7A2, MT-ND4

Column: 12974_2025_3433_MOESM13_ESM.xlsx-S19-Unnamed_16
Genes (219): APBB1IP, CLIP2, PRKD2, LMO7, CHST11, SEMA4C, ZNF490, GNAI1, ATP8B4, TNRC18, FAF1, CEP83, SULF2, ARHGAP45, DHTKD1, SP110, LRRK1, CEACAM1, C3, FCRL4, SATB2, DLEU7, DGKD, NR1H2, PUM2, FOXN3, ATAD2B, C12orf75, ATP2B4, VSIR, FILIP1L, PIK3C2B, LGALS12, MS4A4A, DACT3, ADGRE3, ADGRG5, RFC2, MOB3B, INKA2, DOCK8, PRKCB, SAMHD1, ATP10A, XYLT1, ANKRD44, CD5L, SPSB1, MPHOSPH9, GMDS, FARP2, ELMO1, VASH1, SUCLG2, PPP1R12B, HIPK2, ENOX1, CLEC10A, STARD9, DOCK4, MEF2A, SLC16A1, FAM219B, KIF21B, TJP1, PRKCA, PALD1, RASAL3, ABCC4, OGFRL1, MS4A6A, KDM2A, UPF2, UNC5B, NXN, CARD11, RPS6KC1, FYB1, SIGLEC5, CTNND1, PCBP3, MEF2C, CEP43, ATP8B1, UST, CDC42SE2, LIN28B, PHF20, BNC2, ACER3, ADGRG1, HDAC9, RABGAP1L, TPD52, POLQ, SLC2A3, CEP128, VPS45, TNF, FUT8, PTK2, GAREM1, CPED1, CSF2RA, NAV3, GPAT3, AFDN, GATAD2B, PLA2G4A, LPAR1, DNM2, JAZF1, SMURF1, ITGAM, POU2F2, PAK1, MAP2K1, SP140, IPCEF1, CYBB, TBC1D22A, OTULINL, COL26A1, RCL1, HIP1, CMTM1, SACK1D, LRRC8C, RNF125, MCOLN2, IVNS1ABP, SS18, CYTH3, MACC1, CMSS1, PREX1, CCDC12, SLC12A8, CYSLTR1, CCR6, MGAT5, DAPK2, P2RY12, OPRM1, PHTF2, SFMBT2, PIP4K2A, MCF2L2, TMEM131, CACNB4, SHISAL2A, AHCYL2, MS4A4E, MED12L, ELK4, MILR1, RUNX3, CTTNBP2, ITPR2, EMCN, LDLRAD4, IGF1, CYTH1, FCRL1, PIK3CD, SIPA1L1, SEMA4D, NBEAL2, AP1S2, IL17RA, TBXAS1, EIF2B3, STK17A, IKZF1, HIVEP3, GNG2, PPP1R16B, CHD9, CNTRL, DPF3, OXCT1, ANKRD55, ASH1L, NAIP, ZFP36L1, YES1, VASP, TLR10, TUT4, CD101, HERPUD1, ANKRD13D, PLXNC1, INSL6, FCHSD2, CX3CR1, TES, STK17B, CKLF, MDM4, ARHGAP15, TOP1, RPS6KA3, USP15, CCDC97, ANTXR1, GPX7, SYT2, LRRK2, CDK17, JAML, CIITA, ADAMTS10, OPA3, GLYATL1, PRPF40B, PTPRJ, XKR6, COA1

Column: 12974_2025_3433_MOESM13_ESM.xlsx-S21-Supplementary_Table21_hiMG_volcano_plot_data
Genes (853): SLC39A8, FTH1, SRD5A3, VAV3, MITF, SULT1C2, ME1, TBC1D5, FNDC3B, TGFBR2, PDIA3, RPS12, SLC4A8, SLC36A1, RBMS2, CD86, MYO1E, AAK1, SMYD3, RPN2, CCDC200, MS4A4E, MMP14, ATXN7L1, ATP5MC1, RPL14, SNRPD2, HLA-DPB1, SLC30A4, PPA1, MIF, HSPA8, MBD5, ZBTB7C, ARL8B, JAML, EEF1G, DMXL2, ALOX5AP, PBX3, RABGEF1, NAALAD2, MT-CO3, OAZ1, SLC9A9, MAML2, SRP14, PAK1, ANKH, LAMA2, SAMTOR, TIMP1, FRMD4A, EPB41L2, PLEKHA2, LYN, DUSP16, MAPKAP1, MYO1F, SLC22A15, TOP1, SLC68A1, RPS3, CYBA, SAMSN1, ARID4A, SCARB2, PDCD6IP, WDR26, RPL26L1, RPS28, PRKAG2, PIK3R5, ENOSF1, CLIP4, DOCK2, COMMD6, RPL36, FBXL17, ZFYVE16, ARPC1B, CFLAR, PTMA, MAPK13, MTSS1, SHTN1, HIPK3, LYPLAL1, MMP2, IL7R, DYSF, RPS13, DHX34, TPRG1, RPL31, HERC4, RPL38, ASPH, KIF13A, BRD10, MCTP1, DRAP1, CCND1, LAPTM5, SYT2, TMEM51, CFL1, DYNLT5, CNIH3, MTHFD1L, BTF3, HSP90AA1, ZNF438, DENND4C, IQGAP2, TPR, NT5C2, PRELID1, ENOX1, TNS3, DHRSX, RPS26, IGF2BP3, OXCT1, HTT, ANKUB1, CALM1, RPL36A, CEP170, RPL36AL, ADGRG5, TPT1, DMXL1, IGSF6, DBI, RPL30, RPS24, FCHO2, FAM13A, NUP98, SLC2A3, TANK, TES, ZNF254, ATXN1, FMN2, MYL6, HLA-DRA, SAMD4A, NSMCE2, NRIP1, GAS7, DAB2, NXN, NCK1, FMNL2, GSTP1, MYO9B, MS4A4A, APPL2, DTNB, RPL13, HEG1, TLR10, NF1, LAMTOR1, CYSTM1, PIGR, SAT1, OGFRL1, SERF2, INPP4B, PPARGC1B, RPL7A, CCR6, GRB2, MAN1A1, RPL18A, MT-CO2, MICU1, S100A4, ELL2, C3, PPIB, EYS, TFEC, COX4I1, RPS16, NPC2, PARP8, FNIP1, GOLGA4, STAG1, TOM1, ANK2, AOAH, SLC35G2, ZNF644, SUMF1, TANC2, SH3BGRL, PARVG, RB1, RPS6, SNX24, IL4R, ACOT11, YBX1, RPL19, RPLP1, DISC1, HNRNPA1, MRC2, ZNF804A, C1QA, SSR2, NDUFB2, LRMDA, SNX30, RPSA, MT-ND6, KRTCAP2, FGD6, ATP5MG, VASP, ERP29, MYL12A, RPL11, TMBIM6, IBTK, RPS15A, RPL27, GNAI2, TRPS1, ATP9B, RENBP, RAC1, DIAPH2, SHOC1, CD63, OSBPL1A, PIK3R1, ASB3, TMEM165, CAPG, ICA1, GALC, TULP4, FTL, DENND2B, PFKFB4, CHD2, VTI1A, TEC, IGF2BP1, DTNA, RNASET2, RPL28, PPP1R14B, ABCA1, SPIRE1, AHRR, IFNAR2, SIGLEC5, CYFIP1, FBXO42, RFC2, RPS15, LGALS1, TRIO, NCF4, SLC16A3, UQCR10, GGA1, PAG1, ADAM17, BCAT1, MTAP, ARHGAP18, VPS13B, CENPF, LHFPL2, ANKS1A, RPL21, ITSN1, RPS19, VSIR, PAQR3, QKI, LDHB, HSP90AB1, SEC24B, FER, SLC31A1, MROH1, PSMD2, TMEM266, ST6GAL1, RPS27, ITM2C, H3-3A, IMMP2L, ZFAND3, N4BP2L2, LPP, EPC2, SSH1, IL17RA, SRSF3, DENND1B, FAU, SRSF9, SGK3, TTC7B, RPS14, ATP5MC2, SLC49A4, CERS6, RAB11FIP4, COX8A, COLEC12, MT-ND4L, FRMD4B, CARMIL1, NDUFB10, CKLF, TTC28, DNAAF9, RFX3, DPEP2, GPATCH2, STXBP5, ADGRE1, ARMCX4, PLXND1, NDUFA3, TENT2, EEF1A1, VIM, CSGALNACT2, SOX5, SUSD3, NRP1, CORO1A, EVI5, EMB, CST3, COL24A1, B2M, SPG21, CDCP1, PCBP3, RPL7, ANTXR2, MT-ND3, WIPF1, S100A11, RPS27A, SH3BP2, CX3CR1, CXCL1, KIFC3, CNOT4, CUX1, NDUFA8, GPRIN3, BTG2, ADGRG1, TXK, UTRN, PLAAT4, TMEM258, CLMN, YWHAH, EXOC4, NABP1, ATP6V0D2, PDE4B, C1QC, CD1C, ANKRD10, USP4, RPL10A, CELF1, RPS9, PLXDC2, ATP8A1, CLIC1, PTPDC1, ARHGAP6, TUBB, NRP2, EIF5A, SLC16A1, RPS20, RPS3A, SYK, CYP4X1, NPM1, SH3BGRL3, ANGPT2, NDUFA1, TMEM117, ARHGAP10, NAP1L1, KYNU, RIC1, HSPA5, GPX7, SPRED1, ST18, PRDX6, SOS1, HIVEP1, HLA-DRB1, SH3PXD2A, NDUFA13, CLEC12A, ACSL1, SLC39A11, MDM2, TMED9, ABL1, SEC24D, FHIT, FBXL5, NR3C1, AKAP10, TBC1D2, CALR, ATP2B4, DYM, ARID5B, RAB10, CPQ, WASHC4, VMP1, NAV3, IGF2BP2, FCRL1, MT-CO1, RSRC1, DISP1, RASAL3, NSMAF, ACYP2, SLC25A6, SET, MT-ATP8, SLC5A4, TPD52, TPK1, CUTA, GPNMB, COL23A1, ALOX5, TYROBP, SLC7A8, RBM38, S100A6, SEMA3A, PAPSS2, SDCCAG8, CYP27A1, CLN8, JAKMIP2, NUCKS1, RPL26, NEURL1, BCL2L2-PABPN1, PDSS2, CYBB, CSF3R, UBA52, ZNF124, RBMS1, PCCA, PDE8A, MMD, CDK6, RPL24, LMAN2, DRAM1, PDS5A, AP1S2, PLEKHM2, RPL5, PPM1L, ZEB2, RFFL, FPR3, DYNLL1, CPNE8, DOCK5, FLVCR2, PLD4, MSR1, PSMA7, ATG5, LRP12, ZYG11B, HIP1, CLEC10A, RGL1, SLCO2B1, PPP3CB, SYTL3, PHB1, CTSD, SCFD1, CMTM1, RACK1, FAM20A, SEMA4C, EPB41L3, FKBP15, ATP5PF, YPEL2, ATP5F1E, CLDN14, NME2, SLC35D4, CBFA2T2, RBM8A, TNIK, ALPK1, APRT, JARID2, SNX29, MT-ATP6, TRPM7, NPL, TMSB4X, SELENOH, STX8, CLIP2, PLAC8, SLC1A5, CDK13, CEP43, MT-ND1, SH3RF3, PILRA, PKD2, MYL12B, PLPP4, TRPC4AP, TLR2, RPL27A, TNF, RPL6, ABCG1, RPS5, SNRPB2, PDLIM5, RPS7, PPARG, ABR, RBM47, DGKH, ETV6, SPATS2, C12orf75, RPL3, PPP1R16B, NUMB, PSD3, PLD1, HIGD2A, ARMH3, ALDH1A2, CPM, ATP5F1D, ZNF577, FGGY, ASAP1, HERPUD1, RPS2, PIAS1, ACTB, ATG7, TLN1, RDX, ERN1, SIRPB2, ST3GAL6, SBF2, STK17A, COL26A1, RPL9, RPS21, CSNK2B, DAB1, ACTG1, PPIA, AGPAT4, CLEC5A, TMEM26, SPIN1, RPS8, PCMTD1, C1QTNF7, DPYD, RPS18, SLC25A5, SLC8A1, ERO1B, OST4, RPS17, CERT1, CORO1C, AIF1, PTPN12, AEBP2, ATP6V0C, FOXN2, CD36, PYCARD, RPL13A, DAPK1, PTPRC, UST, NEK7, PLCB1, ATP6AP2, SIVA1, ITGA9, ITCH, KANSL1L, ARHGAP26, MERTK, KCNMA1, CD81, RBPJ, NOXA1, RPS29, MINK1, VSIG4, EMCN, SLC38A6, STARD13, EEF1B2, C9orf72, TCF12, RPL23A, NDUFB7, UNC5B, MAML3, RASAL2, NACA, NUCLEOLIN, RNF13, EPS15, AKAP6, QTMAN, DDT, RPLP2, MGAM, GABARAPL2, MT-CYB, CYSLTR1, EEF2, RPL29, TRIM2, RPL34, TG, EMC10, RPL4, MDFIC, PSMB8, PLEKHO1, RGS16, ANKRD17, VPS8, TMSB10, DOCK7, RPL39, AP2A2, MKLN1, LDLRAD3, GAPDH, NUAK1, KIF13B, BAZ2B, PDIA6, RPS4X, NFKB1, CXCL8, ZC3H12C, RPL37A, GLCCI1, PFN1, RPL8, RASGRP3, MANBA, SMDT1, NLN, VPS54, SLC12A8, ZSWIM6, ARF3, SRGAP2, ITM2B, PTMS, COG5, FERMT1, GAB2, GBE1, HEXA, RUNX3, HS3ST2, RPL37, PTGES3, ZNRF3, ADAM10, CD74, CLASP2, SNCA, BMP2K, ITGB7, ABI1, COX6A1, GSAP, SNTB1, GPCPD1, FCER1G, MT-ND4, CHSY3, GABARAP, ENO4, PIK3CB, SYNE1, RPL17, ST13, MRC1, DHTKD1, RPL41, CPEB4, RNF111, RPL22, CD44, ESR1, CBLB, GPD2, CAPZB, CPVL, RCBTB2, MOSPD2, WDPCP, RHOBTB3, SLC2A9, VDAC1, HDAC9, VNN1, SLC11A1, NCKAP5, CABLES1, RPS23, UBC, SASH1, CD80, ITGB2, ADK, SSH2, HLA-DPA1, RPL10, DPF3, MCU, PSMB4, SLC11A2, PDE4DIP, WDFY3, KCNK13, ME2, RPL35A, PAPSS1, HNMT, PCSK5, GPR137B, RIN2, SOAT1, ARSB, SPG11, CCDC91, MT-ND5, PLXNC1, H3-3B, GPSM3, PDGFC, C1QBP, FMN1, H2AZ1, ZEB1, ATP10A, DLEU7, DGKD, TMCC1, ATP6V1F, DGKI, RPL32, ARL15, MAGED1, EEPD1, DOCK10, RPL35, RPLP0, HHEX, PRDX1, PRKN, ATP6V0B, HLA-C, FNDC3A, JAZF1, UBE2E2, CANX, SH3PXD2B, BCAP31, SHLD2, PA2G4, KLHL5, OLFML3, MT-ND2, SHISAL2A, SGMS1, TSPAN15, SLA, RPL18, SMURF2, SGPL1, BACH1, MYO5A, TJP1, CD163, RPL23, SDC2, RPS11, FCRL4, CCDC125, SACK1D, RPL15, STPG4, TMA7, FOXO3, COX6B1, AFF1, ID2, ECHDC2, PICALM, RPS25, COTL1, MBD4, GPX4, HMGB1

Column: 12974_2025_3433_MOESM13_ESM.xlsx-S21-Unnamed_7
Genes (1103): SHLD2, SRGAP2, PDCD6IP, MGAM, TRPM2, ANKFN1, RASGRP3, RPL10A, SRSF4, PARD3, GADD45GIP1, ARFGEF2, ERP29, UBE3C, FAT3, XRN1, ITM2B, CHI3L1, MT-ND6, WDR83OS, FNDC3A, SMAD2, RPS3A, CPQ, CHD2, ANKDD1A, FGF14, PRMT1, PPP1R14B, COMMD1, PRH1, RPS16, PDE8A, SUMF1, LRPAP1, ZNF706, GRN, NF1, PHACTR4, PTK2, AFG2A, FMN2, EEF1D, SELENOW, PKNOX2, SP100, KDM3B, ARHGAP15, CPED1, RC3H1, LGALS3, PPP2R5C, MAML3, RPL4, CCNH, VAV1, ANKH, APPL2, POLR2L, ZNF33A, ST18, SHROOM3, RPL36A, CHCHD10, FUT9, OVOL2, ATP6V0B, H3-3B, SMG6, RPS8, HSPA5, SPRED1, SUMO3, RABGAP1L, ABCG1, SCFD1, PRDM16, VPS54, FAU, RPS17, ZNF652, BCAP31, LHFPL2, CTNNA2, COX6A1, RPS6, COA1, ATP8B4, SLC9A9, FABP5, ATP5MC2, ATF7IP, TBXAS1, TYROBP, RGCC, RACK1, ADGRL3, CYSTM1, TIMM8B, RPL18, HERC4, TEC, POLR2I, MAML2, SLC11A2, FRMD4B, ITGAM, RPL13, NSMCE2, STOML2, DMXL2, FAM222B, ISG15, CELF2, ATP9B, QKI, PFDN5, MYL12B, COX6C, HLA-DPA1, CELF1, ENHO, CMIP, SPG11, CIAO2B, MYO1F, RALYL, ARL8B, SLC39A11, AP2M1, ATP5F1A, LPGAT1, SNX29, ANKRD17, SH3BGRL3, LSAMP, ATP5PF, SRP14, LAMTOR2, TLR2, CFL1, FBXO42, MYCBP2, C14orf119, DCLK1, RPS26, OAZ1, ATAD2B, BMPR1A, ZNF438, MT-CO1, MEF2A, SCN1A, STAU2, RHOBTB3, BSG, MYO9B, LRRC3B, NDUFS5, RCSD1, KDELR2, DYNLRB1, COX5B, GPCPD1, FNDC3B, NDUFA13, MTMR3, RPL8, EEF1B2, NDUFB11, ISCU, HSP90AB1, RPS3, ARSB, WASF3, HES1, RPS11, BABAM2, TRIM2, IPCEF1, IQGAP2, LARP4B, IFITM2, CCDC85B, COX7A2, FMN1, USP4, USP25, MYL6, CD86, FGD4, C1QBP, FBXO11, FBXL7, RHOH, ATR, PLEKHA2, PEAK1, ECHS1, NUCLEOLIN, SOX5, PDLIM5, GPD2, CLASP2, FUT8, ZIC1, COMMD6, RPL17, ITGB2, CNOT4, RPL38, NUP98, SNTG1, RPS7, SORBS1, AAK1, PUM1, VAV3, RIN3, BACC1, MLLT10, CAMK2D, ACOT11, CCL2, HNRNPK, NKAIN3, CALM2, PRXL2A, ADAM28, ARL6IP1, RICTOR, GABARAP, IER5L, CABLES1, AP3B1, PKIB, RANBP1, RAB11A, ABCC4, MAPK10, RPLP2, ANXA5, ACTG1, FCHO2, TREM2, HIGD2A, ROMO1, SOX6, LIFR, SELENOH, PAG1, ATP5MF, GABRB3, C11orf65, RPS21, RPS9, WDR70, CAPZB, PDS5A, MDH2, UTRN, TALDO1, VPS50, PRKCA, CD81, MAPKAP1, CALM1, NHSL1, GIT2, STK3, HIBADH, GAPDH, RPL7, MAP2, SSH1, SPIDR, RIN2, CUTA, ALOX5AP, GRB2, MRTFA, CDKAL1, COXFA4, PSMA7, CDK6, NDUFAB1, ATP6V0C, FBXW7, FER, WDR7, SGK3, TRIO, BMP2K, FLI1, EPB41, UBE2S, MANBA, PARP8, YEATS2, MERTK, COPRS, PEA15, ATG5, CYRIB, RPSA, TMEM14C, CLEC16A, RPS27, FAM174C, POLR2J, RPL24, PCBP1, CD63, CHSY3, ELF2, KDM2A, GNAQ, LDLRAD4, RBM6, STK10, TRIM9, MRPS24, ATMIN, RPL32, MICU1, PTMS, RPS19, MT-ATP6, PHYHIPL, NAP1L1, EVI5, RPS29, RPL5, ATXN1, MARK3, UBC, NFAT5, MCF2L2, CDH2, FXYD5, IMMP2L, RAC1, RPTOR, RPL36, CEBPB, TMBIM6, NRP1, LMAN2, STX8, HCK, TCHP, TLE1, RPL30, KCNK13, DHRSX, MTHFD1L, DOCK8, GAS7, S100A11, RASA2, RAD51B, LPP, MTAP, SLC2A9, TAGLN2, PCCA, ZNF638, DYNLL1, RPL22, INPP4A, RPL26L1, NSMAF, LRRC8D, UQCR11, VKORC1, VPS28, MACC1, ZMYM4, TRPC4AP, PSMC5, MT-CYB, MT-ND3, SLC25A5, ITFG1, ATP5ME, BTF3, SND1, MCM9, PKD2, DCTPP1, PRDX6, ADAM17, CENPV, VTI1A, PUM2, NOS1AP, KLHL5, RPL34, SUMO2, SLC23A2, SYK, FAM168A, UQCRQ, LAPTM4A, NCOA2, EYA4, GALM, ATG7, QTMAN, SLC8A1, RPS24, PPARGC1B, DENND4C, UBE2W, ETV6, PRKD1, SPTBN4, TRIP12, ASTN1, SASH1, COPE, RPL21, FKBP15, TRPM7, PSMB8, TLN1, PBRM1, CERT1, LONP2, ASH1L, SELENOK, GNG5, OSBPL1A, STAG1, RPL3, NME1, BCL2, AP2A2, RBM8A, MT-CO3, HECTD1, RHOG, LAMTOR5, CEP170, COX8A, RPL19, ELMO1, CHD9, PIK3R5, CLEC7A, RPL37, DTNB, TMEM256, FAF1, ALOX5, SCAF8, LPCAT2, CD52, HSP90AA1, ZFPM2, ERC1, HINT1, BOLA3, GATAD2B, EEF1G, EEF1A1, ATP5F1B, PDCD5, RPS4X, PTN, NDUFA3, EIF4G3, RPL27A, EPS15, MIF, ATP10D, SF1, ETV5, PLXDC2, TBC1D22A, IFI30, NHP2, KANSL1L, DLEU7, RPL29, EML4, TASOR2, COX7C, TXN2, PSMB4, TTC17, LRRC8C, PSAP, MPPED2, NEMF, RPS20, R3HDM2, CCDC91, FIS1, SMURF2, FAM171B, DIP2B, TLE5, TRPS1, ETFB, ARID1B, LDHB, CHCHD2, SLC1A2, HSBP1, HSPA8, ATP6V1F, CLU, RPS10, LRP1B, RPS2, ITCH, RPS15A, RPL10, ATP6V1G1, JMJD1C, YBX1, CD59, FOXG1, TMEM156, TXN, CTNND1, FAM135A, LRCH1, BBLN, ADAP2, STMN1, CDK2AP1, PSMB1, H1-10, SMYD3, BCAS3, B2M, ST8SIA4, FNBP4, LTBP1, SNX24, TMEM258, PICALM, SNCA, RPLP1, TRAPPC8, DHX34, NPM3, DNER, RABAC1, SLC44A5, DDT, PPP6R2, SETD2, TIMP1, RPS25, FTH1, PIAS1, RPS5, WWP2, RNF13, TUT4, ATP5MJ, FLNA, ELF1, IRAK3, TRAPPC1, SAP18, MCU, TUBB3, PTMA, TGFBR2, ST3GAL1, RPL26, ETNK1, TBC1D5, PBX1, ZFHX3, PFN1, ANKHD1, S100A6, HPGD, FGD6, LAPTM5, MCTP1, YWHAE, COXFA4L3, WWTR1, ARHGAP26, ZNF521, GSK3B, GUK1, ANGPT2, PIP5K1A, PDSS2, ZNF148, ENO4, BRD10, HMGB1, FMNL2, SNTB1, NRXN1, UBB, CD99, RPL27, CCL22, ZBTB20, RPL15, SMURF1, ZDHHC12, RPLP0, OPRM1, TUBA1A, PTEN, ARL15, APOE, EI24, SARAF, DENND5A, LYZ, INSL6, PPM1L, ATP5F1D, BACH1, TOMM6, MT-ND4L, UBE2E2, FOXO3, RNF7, DNAAF9, DAPK1, KRTCAP2, RHOJ, RPL23, MYL12A, FTL, RPL35, ARHGAP35, HERC1, RPL13A, HLA-C, MMP16, TBC1D12, NCKAP1, FARS2, BNC2, RPL37A, SELENON, SSH2, DPYSL5, MARCKSL1, GNAS, NDUFB2, ADK, PSMB6, RPL18A, ATP5F1E, COMMD10, RPL23A, NAXE, RPS6KC1, ATRN, DIAPH2, SLC49A4, PRELID1, MEF2C, ANKRD12, KDELR1, ZNF431, JARID2, GSAP, HDAC9, TIMP3, DEPDC5, ST6GALNAC5, NLK, PSMC3, AP1B1, GLRX5, GAB2, GLIS3, NUDT15, ANAPC11, SPP1, SSR2, RGS7, AIF1, POLR2J3, BAZ2B, CASK, ARPC1B, PLAAT4, MSR1, EFNA5, UQCR10, PHKB, APOC1, SLC20A2, MT-CO2, SH3PXD2B, NDUFS7, ZNF780B, C1QB, IFI6, CTSZ, FOXN3, EIF1, ZMYND8, BIN1, CD68, MARK1, SPINT2, TG, PPP3CB, TMED9, PRKCB, EIF2B3, RPS28, CLASP1, VIM, DCAF6, GSTP1, LPL, FYB1, CSTB, SOS2, OMG, GAL, NCOA3, CCDC146, SHTN1, SNRPN, ARHGAP25, ZFX, CANX, PARD3B, DOCK4, SLC35D4, DISC1, PPIA, DOCK10, ENOSF1, TCF12, ENAH, CALM3, SH3KBP1, SLC25A13, ACTB, CHST11, ATG16L2, DAB1, SCFD2, BIRC6, C1QC, SLC22A15, CD9, MRPL51, ATRNL1, ZNF124, SBF2, PRDX5, EXOC6B, OST4, GSTO1, ZNF700, CALR, EIF3K, PYCARD, UBASH3B, HMGB3, ABR, RPL31, WDPCP, MX1, RC3H2, VPS8, SMIM26, HNRNPA0, CTNND2, PTPRJ, LRRK2, NDUFA11, ZNF609, INKA2, DENND1A, AMZ1, NDUFB10, NUMB, SUCLG2, MAX, ANKRD13D, ACAP2, HSPA1A, CYC1, MT-ND4, USP33, CCDC200, CSNK1G1, CLIC1, MT-ND5, WDFY3, SAMSN1, MBNL1, WWC2, SGPP1, MROH1, COX4I1, SRSF9, SSR4, ODC1, UQCRB, RREB1, RPS15, SDCCAG8, LRRTM4, CDK13, ID4, NAA25, DYM, TENT2, CYFIP1, RPL7A, SNRPB, EIF4A1, EXOC4, VPS13B, RSL24D1, PSTPIP2, FAM13B, WDFY4, ZC3H12C, SCMH1, NFIA, ATP5MC3, NDUFB1, INPP5D, PRDX2, ASPH, SLC22A17, AVL9, SENP6, SPON1, NCF4, HGSNAT, RPS13, MBD5, ERBB4, RPL35A, NLGN1, FTO, NCKAP5, EEF2, CUX1, PPM1B, ELL2, CPNE3, SH3PXD2A, MRC1, CPEB3, TAFA5, VWA8, SFMBT2, NDUFB4, PREX2, MT-ND1, RPS18, ARMH3, HDAC8, RELCH, EEPD1, GAB3, NCK1, APBB1IP, ST3GAL6, ZFAND3, ZEB2, NENF, APLP2, NME2, S100A4, IFNAR2, GLI3, MICOS10, TUBB, ANKRD44, BST2, SAMHD1, RERE, ACSL1, TIGAR, KMT2C, ELOB, ACER3, ST13, RPL12, AMBRA1, RPS27A, NACA, PCNX1, LAMTOR1, LYN, PTPN2, LRMDA, PREX1, STOX2, S100B, BRI3, ZFYVE16, PHPT1, NIPBL, TXNDC17, PAQR3, CST3, MAP3K1, LGALS1, GNAI2, DOCK2, SIK3, IKZF1, POLR2K, CARMIL1, DMXL1, LONRF2, PDIA6, RAB5C, TMSB10, SLC25A6, BLNK, RSF1, ZNF207, SPECC1, MAP1B, NLGN4X, JTB, RNF111, NOP10, HLA-DRA, SET, ADAM12, AP3S2, BTBD9, LRRC74A, KANSL1, RPS23, INSYN2B, IL1RN, BRINP3, ZSWIM6, RAPGEF6, COL4A5, DNAJA1, TMEM59, SNRPD2, NDUFS8, PTRH2, HLA-B, DENND3, NDUFA1, SEC61B, ITM2C, KYNU, SESN1, TEX264, AKAP10, ZNF710, TRAPPC9, PRAM1, NT5C2, RBPJ, STRN3, ITPR2, PPIB, RPL14, PIK3R1, LCP2, COP1, AKAP13, UBA52, RPL41, GPR34, AHCYL2, DPYD, TMCC1, TOMM7, COG5, DENND4A, MGAT5, HSPB1, RPL36AL, RPL39, GBF1, MYO5A, RPS14, NEU1, MALT1, UVRAG, ASCC3, CDCP1, PRDX1, COX6B1, ARHGAP18, MT-ND2, UBR3, ATXN2, PTPN12, ATP8B1, ATP6AP1, N4BP2L2, RPL6, TIMM10, TPT1, FRMD4A, FILIP1L, ECHDC2, TET3, DOCK11, TMEM108, FOXN2, DTNA, MKLN1, DNM1L, NPM1, RB1, GALK1, RAPGEF1, COX7B, ANKUB1, NFX1, RNASEK, TNFRSF12A, RPL9, MED13L, MITF, SPATA1, C1QA, SOS1, SYTL3, HMGN2, MTF2, TMSB4X, DOCK5, ZRANB3, ASAP1, HCST, H3-3A, CTSD, ATP5MC1, TAOK3, GM2A, CSRNP3, USP15, RPS12, CUL5, CBFA2T2, MRFAP1, FHIT, ELOVL6, USP34, BICRAL, NR3C1, ZNF804A, ZCCHC7, TANC2, NFIB, ABCA1, HLA-A, SRPK2, RSRC1, FNIP1, UNC5D, LIMK2, PAK3, NDUFB7, VDAC1, GRK3, RPL11, GPX4, CYBA, CDC42SE2, ATP5MG, NPC2, RPL28, RIC1, CCDC124, FCHSD2, BAG1, HSPE1, FOXP1, PRKG1, ATP5MK, PAN3, RPS19BP1, TMA7, ATP6AP2, RBM47, EDF1, C2CD5, DBI, SERF2, ARIH1, AFF1, MARCKS
